Paper: PMC12256796 (part 2 of 2)
Source: Rummagene, which extracts columns of genes from supplementary tables. Genes are given as human symbols even where the study used another organism, and not in the table's order.

Column: mmc2.xlsx-Table_S7-Unnamed_23
Genes (2377): PLXNA2 CEP120 NPHS1 BANP FBXW8 APOLD1 CHD7 AS3MT ZNF470 DPEP2 MME AP1B1 TAB1 ARL17B CELF1 TRIM59 ZNF827 EVC CHRNA4 INSR FGF6 ATP2B4 PALLD MTARC1 C8orf34 SND1 ASXL2 TGFB2 NT5C2 TIAM2 ESR2 TNNI3K KLHL29 CDIN1 ZNHIT6 COL25A1 IL11 STEAP2 TNRC6B P2RX7 SYCP2L ZNF607 PELO SLC25A16 SDC1 TMPRSS11E ABCG2 RAF1 MRAS SLC25A47 ZBTB7A GABRA3 ABCC6 TOX4 KAT5 PLCB1 NADK MYEOV PPP1R21 HS6ST1 IQCN NADSYN1 EFEMP1 TTLL5 SUFU SOX1 WBP1L RCN3 TP63 TSPAN3 AHSA1 TBX6 SLC41A1 COL24A1 MST1R IMPA2 DGLUCY ODAD2 ST3GAL4 LPCAT3 LAMB1 DNAAF10 RGS6 CFHR2 BUD13 LRMDA IL1RN MAP3K14 SNED1 CLDN11 NAP1L4 E2F3 GREB1 FGF1 ENPEP SIX5 PIP4K2B PHIP GABRA2 GOLGA2 ZFAND4 ITPR2 LEKR1 ZC3H12D NOXA1 VLDLR PRKAG2 ARHGAP42 OR4C11 DLG2 HOXC12 THOC2 ATF1 ONECUT2 ADAM15 SPTA1 TLN2 SLC38A4 FLNB INTS8 UBE2D2 ZNF638 USP43 RRBP1 TCF20 AXIN1 VSTM4 NR1I2 CHD6 LMNA PIAS1 UPF3A BICRAL SLC25A12 ARHGEF3 PRORP LY75 GLS2 PEX10 CCDC33 COMMD7 RUNX2 SORCS2 SVIL SMOX FGFR4 ENPP2 TMC6 EHBP1L1 ELF4 PMFBP1 FABP2 ITPA UBE2R2 SNAP47 MYRF EHF MITF FBXW11 DNAJC27 MAL2 RUNX3 SNAP91 WWP1 PRRC2C LIN7C NFIL3 AKAP13 DPYSL2 CCDC141 HIVEP3 PRKG1 MYADML2 ERI1 CLN3 CACNA1C TYK2 C2orf42 TSPAN9 TTLL6 LILRB5 IGFBP5 RHCE TIMP2 IQCH GPBP1L1 SNF8 FUBP3 LCAT CELSR2 OPRM1 PLIN4 PLA2R1 YWHAH LIAS MYLIP PALM2AKAP2 MFAP3 SGCZ PLEKHA6 EBF1 PABPN1 RPS6KA6 MTCH2 TTLL11 ZGPAT CAMK2B ARHGAP17 CNP CETP BCL2L11 SFMBT1 CAPZA2 SPECC1 CGNL1 DNAH11 RAPSN SCN5A RASGRF1 TCEA3 PSMD2 FAM227B CD33 ANGPTL4 CASC3 ELOVL5 SNRPD2 TENM4 CBY1 NTAN1 SLC17A1 SLC23A1 RBPJ CLCN6 ZFAT ARIH2 UBE2D3 TRIM66 GET4 PIGB ACSF3 UGT1A6 HORMAD2 PIEZO2 ADGRV1 TANC1 ATP5MG GALNT2 CD2AP ZNF438 NSD3 RNMT COL1A2 MANBA KCNK6 ARPC2 FOXN2 RAD51AP2 RAB11A TMEM45A PEMT ZNF420 MEF2C SPC25 TJP3 CALCR ZBTB7C DNAJC16 BRAP TNFRSF13B CLOCK PTPRC TMF1 TRPM3 LCA5L ANK3 TRPS1 DAB1 IGSF23 CADM2 WDR72 COL4A3 AUH ATP2B2 RPTOR H1-6 KCTD9 BCL6 PABPC4 GRAMD1B ACSL1 DIS3L2 MARK3 LCT DCC ZMIZ2 PRR12 MGAT3 ITGAM PNPLA7 WDR62 NBPF3 LHX3 ASGR1 QRICH2 SSH1 MVB12A TRIM5 JARID2 DOCK11 PPIP5K2 DCST1 RAB2A IL2RG PRKCA FERRY3 KCTD18 KIT KIF9 LAMC1 MAX FOXK2 LRRC43 CCNT1 POLG2 GUCY1A1 ASTN2 AKR1C3 TERT FLT3 EDNRB CLDN14 DLG4 FHL1 FARP2 STON1-GTF2A1L GDF15 RTL9 IGF2R PGAP3 KIRREL2 EXD3 GPT CEP192 SMOC1 GRIA1 FYCO1 JMJD1C BMP5 BRD10 HDGFL2 MAP7D1 TNPO1 BMAL1 KISS1 PIGP AP5B1 UGT1A5 BCL7B ANKRD26 TRAIP NFATC1 DYM CALD1 KIAA1614 B3GNT7 IRAK1BP1 PRKN LILRA3 QSER1 CHD9 CLDN7 ABHD17C POU2F3 PSG1 SETD2 CHRNB4 TRIP6 HNRNPUL1 HM13 HEPH CDKAL1 ABR DENND4C BAG3 SAMD8 KCNK5 RNF212B ZFAND2A OBP2B GASK1A COL6A2 NUDT6 TRAF3 CENPP EXOG TEF USP3 ASZ1 RBMS2 GLIS1 ZNF799 SNX11 STXBP5 ARFGEF2 TRPM7 ZPR1 NR2F6 RBM19 TPM1 STRBP ITGAD PPP6R2 EIF2AK3 MIDEAS TAL1 DYNC1I2 DNM3 RER1 TFR2 CCBE1 SLF2 C22orf31 CHMP3 TRIP12 REEP3 SNU13 TSEN15 SYTL4 SEM1 PHACTR1 HDHD2 SLC35E2B NSD1 BCAR1 SSH2 MGA BMP6 RHOA SH3GL1 NRXN1 ECM2 DHRS9 LUM PRRX1 UBE3C MMAB ISCA1 FCHO2 CPN1 RRAS2 MLXIP ITM2A MYPN KMT5A SEC23A TASP1 GPR65 CHD1L RRN3 RSPO2 CRTC1 KPNA2 RBM39 C10orf88 MSR1 TMPRSS6 DEPDC5 PDE4B LRBA TMEM167B PAPPA KCTD15 SWT1 EXD1 SUGP1 PBRM1 RARS2 SIX6 MYH6 SMC1A BAIAP2L2 MYO1F DMD ERC2 SOAT1 WDR81 LRP5 SIK3 PRMT7 GALR1 CALR IAH1 RPL3L ADGRB2 RALGAPA1 PRAG1 PMP22 RARB GINS1 ELOVL6 TMEM135 DROSHA ATP2B1 TNRC18 P3H2 BNC2 IL13RA1 CEP68 EFHD1 C1orf54 EVL CPEB4 SLC45A4 CCDC6 PLXNA3 ARHGEF28 ZNF112 MBNL1 LAMA5 EZR GJA1 COL18A1 CLEC4M EGF PTK2 ACO2 GLS RSPO3 LIN28B RAC1 APOC1 TMEM121 WDR87 CYP3A7 MAPK3 FBXO21 ADAR CCDC91 SLC22A12 TEX101 RAB5B DAPP1 GPR173 CATSPER4 TENT5C GIGYF2 HLA-DRB5 ADARB1 CNTN2 ZNF483 COL4A2 EIF4E3 GLIS3 ABHD15 RICTOR DIDO1 SLC8A1 FRYL IGSF11 TRIM6 FGF21 GALC KLHDC7A CD109 F2R SPATS2L SMC6 NR1H3 SELENOF SETD1A EXOSC10 WNT3A GPIHBP1 PDE10A LRP1B DNMT3A EFR3B SLC17A8 CCR3 MOV10 BCL7A EIF2AK2 ZZEF1 TRHR HSPA4 RELN SHROOM2 NLRP3 TNXB BLK KDR GNGT1 ZNF652 TSPYL2 TRDMT1 KCNE4 ADAMTSL3 WDR20 SP3 SLC7A6 PGS1 SEC24C PRRC2A ATG7 TBC1D8 ZNF800 SIPA1L1 VAMP5 SUPT3H FUT8 GAB1 FNBP1 PLEKHM1 CSNK1G3 AFF3 ARHGAP19 CRAMP1 KIF18B CCNA2 FAM117A MACF1 EFEMP2 BTAF1 ZNF568 PNLIPRP1 FAF1 HDX ZHX2 CACNA1S SVEP1 SORCS3 ZC3H7B WHRN NFYA ZC3H4 TMEM267 PPFIA2 FOXN3 RHOBTB2 AFAP1L2 PDZRN4 DCDC1 SLC34A1 MUC6 MUCL3 FGF10 AMPD1 GAS2L3 HFE PIN4 POU2AF1 MTHFSD UIMC1 BIRC6 FGFR2 KIF1B AKT3 RSU1 ITGB8 ANAPC4 HGFAC PDE11A AK7 DNMT3B PCSK5 TRPC7 SORBS2 SYNE1 C4orf17 SLC7A9 ZNF329 PACS1 TRAP1 RAB19 BICC1 NMU MIMS1 DEFB121 TRPC4AP LOXL1 DOC2A MCL1 SUGCT HSD17B13 ABCC8 CCDC170 IGLON5 SWAP70 TMEM176A LRCH1 HEY2 SMARCAD1 MTMR11 PTPN12 ECPAS ARSG GJB7 KCNJ13 HPS5 MYO5C EXD2 VMP1 TASOR2 ASAP3 PER3 TBL2 NSF ZBTB35 BMP8A ADGRG6 DAPL1 PPARD RASA3 BCL11A NID2 TCF4 PFKL AKR1C2 CPS1 CAPZA1 MYBL2 SERPINA1 ARHGAP24 PLAC1 HLA-C FFAR4 PIK3AP1 ENSA TRPM6 MTIF3 TSHZ2 SUMO1 NYNRIN MECOM INKA2 HDHD5 LNX1 EVI2A SYNJ2BP TRMO FOXD2 KDM4B BMPR2 MTCL1 SLC47A1 HEATR5B PKN2 M6PR NFIA BAZ1A ADCY9 SPATA33 ACTN3 MTNR1B ARMC2 KCNQ1 LATS2 RYR2 RPAP1 NINL JAG1 GLCCI1 PPARA NPC1 UBTF MS4A6A AKT1 SLIT3 ARPC1B MAP2K7 BBX SLC22A24 COBLL1 SDCCAG8 PTPN14 DNAAF9 RTEL1 HBG2 CADPS GLCE SNX31 MCM9 MTOR CTSH TENT2 KLC2 CPT1A NRIP1 ITSN1 TRIM73 TACR3 KLF5 MYO19 MLH1 MICA SLCO1A2 ANO5 CMSS1 ATAD5 RPS6KA5 PRSS50 UGGT1 SLCO1B1 ATXN2 QSOX2 PROX1 PARP10 ULK4 GFRA1 KCTD10 PAMR1 APOH RNF220 HLF HEPHL1 FAM13B ADK FRZB GTSF1L MTX1 BCAP29 FHIP2B ITPR1 FAM177A1 CDH13 STAT3 NFE2L2 BRWD3 SLC35A2 ANKS1B FBN1 ZCCHC7 BCAS3 DDC PDE7B SLC12A8 DMAC2 ZNF518A ATF7IP FN3K CELSR1 PLS1 FNBP4 TIPE3 TCF7L2 GATA4 ARMCX3 TNFAIP8 TNFRSF10B OR12D3 EMP1 KLK10 NCOA1 PIP5K1B RAB37 SPRED1 MYCT1 FADS2 ZNF423 CS MAFF DHX38 PIBF1 MOK SPON1 TULP4 TLN1 ADH1C CYP2A6 SLC22A1 PRDM16 TTC36 CACUL1 PDE4D PAPPA2 FSIP1 INO80C NRG1 MYO1H CABCOCO1 ADGRD1 ABCC1 PCLO TDRD12 SALL1 MEOX2 OR5V1 CRIM1 MRPL14 FHOD3 RPS10-NUDT3 CYRIB TWIST2 WARS1 ABCG8 ZHX3 NME9 LRP4 SIK1 C11orf65 POLD3 MSL2 NECTIN2 CNOT1 GTF2B TGFB1 CCND3 SLC35F1 CHD2 MTMR3 RORA GSTA5 HDAC7 SLC44A4 PRTFDC1 NOSTRIN PHC2 TMOD3 EHBP1 TIMD4 HCN4 PAFAH1B2 ANO3 TFEB ERLEC1 CLCNKB KNG1 PHKG2 SPOCD1 RXRA DRG2 MAP3K5 CACNA1D MED4 GNB4 DAG1 NPEPPS MAU2 PTPRJ CBFB ARHGAP6 CASP8 LIMD1 INS-IGF2 CARNS1 ABHD12 TM6SF2 EIF2AK4 PLCL1 ZNF521 EPHB1 PFAS CD151 PDILT WDCP ELN AAMDC GIPC2 ERAP2 TGIF1 BACH2 DPEP1 MEP1B RAD51B RALGPS1 FBXL20 PDE3B EZH1 ZNF678 SPRING1 LSAMP GHR LEPR XPO7 GIPC1 HRG JHY NUCB2 NOLC1 GAS6 RPH3A ITIH3 TPPP IGF2BP2 LGR6 SHLD2 NLRC3 POC5 NEK6 LTBP2 DLC1 CCDC12 MAP1A GPSM1 UPK3B OSGIN1 ETV5 ZBTB4 PAX8 VPS13A TREH FER EVI5 REXO1 CREB3L2 ETS1 GNG2 C10orf71 SH3TC2 PRXL2A CYSTM1 NPC1L1 AFG2A WRN ADAMTS8 ZFP1 ERBB3 LEF1 PHTF2 GSTCD TNFSF13 SPTB DOK2 SCARB1 CARMIL1 FES TMEFF1 INPP4A STAG1 DLK1 GPAM ME3 RPS6KA3 PXN DDHD2 RGL1 NPR1 HMCES NF1 EXTL1 HMGCLL1 ELL2 FGF7 SNX10 HOXA13 MED24 LRRC36 RMC1 FOLH1 MACO1 NPR3 A1CF KPNA1 THBS3 ALKAL2 GTPBP2 STRA6 INTS7 GATAD2A CPA4 FOXP2 EPB41L3 ATP5F1B ZBTB46 MAP3K7CL PCDH17 TTN RFX8 PLA2G12B SMARCA1 BTNL2 BANK1 SNX19 FAM47E-STBD1 INO80 PPM1J SYNJ2 CMTM7 FBF1 SV2C TNFSF12 ADCY5 SLC17A3 CCDC47 ACAN VIL1 RNF217 CCDC50 FADS1 USP7 BPTF PTPRF PTPN1 NAA38 BAG1 DEFB116 ANGPT2 IGSF1 HUWE1 SHOX FILIP1L GOT2 BUD23 CD163L1 DHODH COLEC10 DR1 SNRPD3 ZNF689 SMG7 CNNM4 LYSMD4 RAB38 FBLN1 SMG6 GYPC HELZ2 ARPP21 B4GALNT3 LMOD1 ARID5B CAST SPSB1 PCSK1 WIPI1 SOX6 CERS5 ANKS1A GSTT2B WNT6 MAPKAP1 ZNF143 MYO9B PHF21A GTPBP4 SEC14L6 PRPF6 ANKRD13B RTN4RL1 LHFPL2 PLEKHG1 GGT1 TLL1 PRRG2 SCUBE3 C12orf42 MRPS31 KCNG3 PHKA1 MIPOL1 NPIPB8 GHSR ADRB1 ANKRD55 AMPD3 TRIP11 OBSCN ATXN2L CLEC16A NCR3LG1 KLB EYA2 ZNF608 EYA1 SMAD3 MFGE8 DEPTOR WWP2 FBXO22 NUP160 QNG1 ADAMTS17 ADCY3 SPTY2D1 PCYT1A HDLBP SEC16B TNKS2 UNCX MRC2 PDHB MYH9 RETREG1 RAB1B ASAH2B THADA TSBP1 GPC2 RFLNA DIP2B LPA LARP4B NOS1AP CDKL5 N4BP2L1 LRFN2 SLX4IP DOT1L PROSER2 MLXIPL ARAP1 FNDC3A DNMBP GLB1 EIF4G1 HYOU1 GALNT5 ABCB11 ST3GAL6 AOPEP ARHGAP10 CKB CRISPLD2 TLK2 SCAND3 IRF5 ZC3H12C MRC1 NEK4 TTC39A GRAMD2A GALK2 FAM110D ANPEP USP54 UBE2Z LLGL1 MACROD2 SELENOP SLC35D1 CHLSN TMEM247 ACYP2 PTPN13 DMTN FAM222B SSPN ERBB2 ZBTB10 PRKX NUFIP2 UHRF1 PLXND1 RPGRIP1 SPAAR CYTH1 SEC23IP USP4 INSIG2 PCSK9 UBN1 HNF4A PDE6A DOCK9 PCGF5 JAZF1 DGAT1 CBLB APOL3 ATP11A TMEM50A FAM53C ERCC6L2 RNF185 RABEP1 USP1 PNPLA3 ARMCX6 GATA3 NUDC CD36 SLC2A2 GLTP GTF3A COL2A1 PKHD1 HERC4 RREB1 INPP5A ESRRG AUTS2 USP34 CFAP57 KLRG1 ITGA1 SPTBN1 EFCAB13 INPP5E COL4A1 SLC4A10 RAB8B UQCC1 TBX2 JAK1 ST3GAL3 HK1 ATAD2B SRR RNF123 RPL28 RNLS PDIK1L FKBP4 LCORL PON1 ZSCAN23 TLCD3B PLCE1 ITCH TSNARE1 OR9G1 MBOAT2 P4HA2 CASP9 TUB AAK1 AKR1C8 PTPRB ECE1 CPZ FEN1 SOX5 RAD52 MCMBP RIT2 EML4 WSCD2 DOCK5 IL27 ABCB9 FLT1 MYO3A SAG COL12A1 RHPN2 CUX1 CRIPTO3 COL5A2 CADM1 TRIM13 NEK8 ERBB4 GTF2IRD2 DOCK1 PML LSM3 MYH16 MMP25 PA2G4 CATSPER3 FAM234A HRCT1 UBE2E2 CELF6 KCNJ15 MICAL3 SLC39A4 TFCP2L1 PREX1 MYO9A HLA-DQB1 ADAMTS2 ACVR2B PSTPIP1 NCAPH PAG1 HMGN1 TTC19 STOML1 CTDSPL TMPRSS12 GSK3B FGFR1 COL11A1 FAM114A2 GLI2 FABP1 NLGN2 FNDC1 CMIP ADAMTS10 NRXN3 CCDC171 GXYLT2 STRN CDK12 DRAM1 ZFPM1 LUZP1 DENND2A SNRPC BDH2 UNC79 PHC1 R3HDM1 BAIAP2L1 CD276 PTBP1 TTC28 ANAPC7 BAG6 TMEM184A SKOR2 PPIL6 FKBP15 C1GALT1 ARL14EP MATCAP1 MICAL2 NRG4 CADPS2 PDCD5 SPATA18 CXXC5 SLC25A43 ARID1A ADAMTS7 SMCHD1 ZRANB2 SH3KBP1 H1-3 C1orf185 FBXL17 TAOK2 CHD3 LRP11 SRRM3 SBF2 NWD2 SGSM2 MPPED2 ZNF628 MIER3 ANO7 SMAD6 VPS13C AOC1 MCPH1 FEZ2 KLHL27 SGCD VEGFB UTP4 CBX8 MAST3 TUBD1 LARP1B ADAMTS14 CCDC13 INO80E STEEP1 LPL WLS UNK FUT6 IGF1R PDE7A ANKRD11 UBE2K PKD1L3 PCBP2 EMC3 PSRC1 SGCG BCKDHA TTC34 RPN1 RGS14 SULT2A1 EIF5A2 TRMT61A SPINK8 AFG2B GOSR2 THRB GPR83 HMGCR HS3ST3B1 RERE ZCCHC2 NIPBL SNX17 LAMA2 SLC22A4 ADAM30 RAD54L2 ZSWIM6 KLRC2 ANGPTL8 DCTN2 CYP19A1 AGO3 IFIT2 BCL2L2 DCAF1 WNT5B FUT3 GPCPD1 SLC25A45 NFIB NFAT5 ARHGEF40 VPS13B IFT172 PCGF6 PEPD TMEM219 TBC1D5 HPN TFDP2 PTCH1 YWHAB EXOC3L4 AKAP7 ZSCAN25 GRB2 WDR91 HNF1B MMP2 ARSL TNFRSF1A KLHL42 WNT2B FUT2 ABCA8 SOCS2 SLC30A8 STK26 SNUPN AGBL2 MRTFA COL16A1 LOC107984876 ARHGEF11 APBA3 HEATR5A TBX15 LOXL4 NARS2 PFKM TRIM24 FLG AGBL4 CYP7A1 CNOT4 DGKD JADE2 ADO AKR1D1 MRPL21 NCOR2 USP36 R3HCC1L DGCR2 ANKRD6 PCCB IGFBP3 GNAS PMS2 SERPINF2 KREMEN1 NRAP ELOC GRB10 ERLIN1 GNA12 PXK PRR11 UBAP2 WFIKKN1 CALN1 ZNF563 ABI2 PIK3R3 NFIC EFCAB8 SEPTIN9 AKNA GCKR SULF2 PAK2 ZNF710 ITSN2 HSD17B12 MTF1 UGT1A8 ARCN1 SLC9A5 GH1 UBE3B SYMPK AP2A1 ANK1 CCDC66 RANBP17 PLEC FOXP1 ZKSCAN8 ZFYVE1 STARD3NL TNRC6A AHNAK CFL1 LRPPRC DTNBP1 SOCS5 UBXN7 GAPVD1 SLC6A13 CACNB2 GUCY1A2 B4GALT1 AP3M1 MGAT5 CWF19L1 CDK2AP1 OASL SBNO1 SLC16A2 TCEAL4 NDOR1 CRTAC1 PPARG HNRNPK RBM6 SLBP KLHL22 VRTN RGS19 FAM53B STK11 ZFP28 HAUS6 LRP6 FMN2 CYP26C1 ACAD11 CUBN XPNPEP3 RGP1 CFL2 GGT7 LDLR STAB1 B4GALNT4 BRD4 TTPA SLC25A26 UBASH3B PPP2R3A RORB CD163 NFU1 GBA3 PTPRA COLEC11 MAPT REEP5 SMARCC1 EAF2 COL15A1 MOGAT2 TULP1 MAP2K5 NUCKS1 BCL2 SOS2 A4GALT ZNF76 ZBTB20 KCNH2 EFNA5 DDI2 PRKAR2B DARS1 VEGFA PCNX3 TENT4A LACTBL1 SSTR5 NR3C1 GRID1 RAPGEF3 BORCS7 NCAPG C3 SULT1A1 CSTPP1 CHRNB1 BAIAP2 PAQR5 UBE2G2 SUCLG2 RAB11FIP4 DNAI4 OPRD1 RSF1 ROBO1 HNF4G MED23 SUOX FBRSL1 HHIP GPR39 MED1 H2BC5 TCF7L1 LMTK1 SREBF1 L3MBTL3 ARRDC2 GLT8D2 COX7A2L APOE ARHGEF12 TMEM175 AADAT DENND2B BDNF ZAN IGF1 CLNS1A MFHAS1 KCNT2 ANKRD28 G3BP2 DUSP3 IPPK HBS1L PSKH1 TCERG1L FAAH2 IRF4 STK35 ATP2A1 AHSG ATP13A2 ORC4 CYB561D1 E2F7 CSHL1 IGDCC4 MIER1 TENM2 SLC4A8 KIZ CTPS1 MPHOSPH9 PEAK1 KLHL40 OPCML FNIP2 DBH FLCN ILRUN PAM SIPA1L3 IP6K2 UGT2B7 RERG OLA1 COLQ NAPB EXT1 RIC8B THOP1 HLA-DRB1 CCDC3 ITIH1 RHOBTB3 CRIP1 GLP1R LMO1 PSD4 APOB MEGF11 ACVR1C CES1 TFAP2B ELL KCNJ16 FHIP1A NOB1 KYAT3 MFSD12 AP3B1 DAGLB CASP7 SPDYE1 AFF1 LIN54 SPICE1 SLC30A5 HERC1 GAB2 IPO9 PKD1 RBL2 PCK1 ADH1B INPP5B SLC27A6 RC3H1 DDX18 GNL3 FARP1 RBM5 EDC3 MATN3 AKR1A1 SYAP1 GOLPH3L NUP98 ST7L HBEGF ZFTRAF1 ABO CCT2 CUX2 ARHGAP27 DCBLD2 FAM13A CTRB2 RABGAP1L SCARF2 ACMSD TLE4 FAM120AOS FTO SLC22A16 SLC7A1 GFPT1 MTF2 LRRC10B CCDC93 KDF1 ZNF236 IFI30 CBLN3 UBQLN4 PIP4K2A INPP5D TRIM71 ASCC3 RPS6KA1 ANKDD1B PTPN21 COPG1 SYN3 LMAN2L PIP5K1A IQGAP2 CHSY1 LRRFIP2 GTF2I NANP CYBRD1 REPS2 PMF1 GLYAT BAD KDM2A RCL1 ERP27 SIDT1 AVL9 LAYN TMEM150B LIPG IL6R SETDB1 WBP4 ITGB5 SKOR1 TRAM2 DRC3 DOCK7 HEG1 ERGIC3 IFT80 GRHL1 MKLN1 SPHKAP SOX7 C20orf173 PNPLA2 SLC15A2 R3HDM2 PCNP PLCH2 SH2D2A ESRP1 HAS1 DDX23 ARHGAP29 DGAT2 MARCHF8 ASCC2 RFTN2 TP53I11 TXNL4B N4BP2L2 HDAC9 CNOT9 PAQR9 SLC12A2 DMGDH ANTXR1 FCER1G UBR1 VTI1A ABCB10 CD300LG WNK1 ABCC2 UBA7 CD68 NFATC4 NRCAM SEPTIN14 WWC2 S1PR2 DLGAP1 NCAM1 DNAJC13 RBFOX1 TMIE PLEKHA1 SRPX2 ALDH1A2 EYA4 KLF15 PLAGL1 NME2 SERPINB9 L2HGDH SLC17A2 TAF4 PRLR HOXD12 RFC1 MEGF9 GEM PTPN3 ERG JPH2 ATG5 ADGRL4 HCAR1 SKA2 SPPL3 LMTK2 ODF2L OTUD7B MGMT C9orf153 EPB41L5 ARID3A AK5 COG5 PTTG1IP ZNF561 IP6K1 ABCB4 COPB1 HLA-A LIN28A ZNF436 ICMT MLLT10 SKI RIN3 RAI14 APC SH3YL1 LITAF CTBP2 HS6ST3 DAB2 TAOK3 CEP89 FAM47E TEX11 ASXL3 SSBP2 IL1RAPL2 GGNBP2 PIEZO1 E4F1 DGKG GFI1 BCKDHB CCDC152 CFAP61 GOSR1 BTD ELF1 NFE2L1 COX14 TLE3 DPF3 SRPX RASIP1 LHPP SENP7 MEGF10 HIPK2 PRKAG3 RMI2 MMP14 HLA-DQA1 CLIP1 BLTP3A PPP6R3 MCM6 GAK HAL SLC30A10 ARL15 C9 XPO1 NHEJ1 MAP4K5 KNTC1 RNF212 IFNL3 XKR6 TSNAXIP1 PEX2 FGD5 MYH11 CASZ1 COMT CTNNB1 SLC7A7 WAC SBNO2 PLA2G6 FHIT ADGRL2 CYTL1 CFH CIMIP6 CFDP1 GSE1 ASB9 KDM3B RBPMS UVSSA ZNF462 STAU2 ELF5 PARD3 ESR1 PARP12 IFITM2 SGK1 DGKK AKR1C1 NFATC3 ZFP91 XRCC1 ZMIZ1 NCF2 SPMIP2 TMEM119 CAPN12 MFSD6 FSD2 TSPAN6 FOXO3 GNAT2 CLASP2 COL9A3 TM4SF4 PDGFD SHROOM3 BDP1 GALNT18 NCOA7 NCOA6 CDC42SE1 MEF2A POR DPM1 BRWD1 MAP7D2 UBE2Q2 MYBPC3 MARK4 IL1R1 RASGRF2 ARHGEF6 PATJ RNF144A CACNA1A BIN3 NUF2 MADD RSBN1L ETHE1 PIDD1 PRSS53 DENND5B TP53BP1 ANKFN1 UTP6 PFKFB2 CNIH3 ZBTB7B ADAMTS5 CGGBP1 YLPM1 NDUFS3 GHRHR ANXA9 ITPK1 EPHA1 CPNE4 NISCH NDUFAF6 AGPAT5 RAD17 PREP NIBAN1 KCTD17 ASCL4 DTX3L RAI1 NUP62CL STC1 LNPEP HKDC1 RGL3 VGLL4 INHBC RTN4 CDH1 DCST2 UBE3D GSTA1 PEX14 RBMS1 TRIM58 GIPR FCGR3A LTBP1 DACH1 PJA1 ARID4A NTNG1 STX1B NPLOC4 TOX2 DDX27 PSMD3 CNNM2 POU6F2 ABCA1 SYT17 RAPGEFL1 PHF2 PARN WWOX GMDS ZFPM2 NOL9 PRUNE1 EEF1AKMT2 STAU1 KCNK3 FRMD7 KIF13B TNFRSF11A CLCN4 TRIM46 SLC15A5 MIEF1 GML PIK3R1 PPP3R1 RBM47 PSMB5 HMGA2 ZNF536 CMTM6 MSTO1 FAM133B MOXD1 TEX29 HNRNPD CASQ1 CYP2C19 C4B FNDC3B FAM120C ANKRD40 C19orf47 TFB1M SH2B3 SLC39A8 APOBR SLC67A1 ANAPC10 TCTN2 SETBP1 SMU1 TET2 CASS4 IGF2BP1 PLCB3 USP35 MLIP IQCK RSRC1 PTCD1 FAM117B ABCA6 CYP2R1 CYP21A2 TRAF7 DNAJC11 SERTAD2 SPI1 ULK1 DACH2 HNF1A KLF11 MAST4 TRIM31 CAPZB ZNF275 TMCC1 VIRMA DLG1 SLCO1B3 MAMSTR SKAP1 PTGER3 VWA8 ILF3 SHBG PKN3 SLC25A37 PTPN2 SLC25A5 ZFP92 STK36 AKR1C4 SNX13 PITPNC1 PTPA SP7 VCAN GSTM1 ZBTB38 ADH4 TAOK1 ETV6 CLYBL ANKH ZCCHC8 SSR1 SRM NEB RGS17 LRP2 EIF2B5 GTPBP1 AP3D1 DCLK2 TENM3 ZC3HC1 TP53 INSC RETREG3 ZC3H11B TMPPE ARHGAP15 GPC6 CHEK2 PDE3A PDGFRA MNS1 RBFOX2 ADAMTS6 SRSF9 CYFIP2 JOSD1 INS PHLDB1 AIG1 AKAP6 LRRC25 UBE2L3 KLF8 POM121C LAG3 TBL1XR1 FBN2 PRDM5 TMPRSS2 SLCO1C1 CDK6 PRIM1 FRK PLPPR3 CPED1 HOMEZ CLDN10 MAD1L1 EDEM3 UBP1 TNFRSF11B KLF10 FCGR2B ZNRF3 ADAMTS19 PGAP6 MAP3K3 FBLN2 CERS2 MYBPHL HECW2 SOD3 RFX4 ARMS2 CPNE7 CABLES1 CSMD1 PRDM6 MEAK7 SLMAP EDEM2 UBXN2A SCMH1 FLI1 LINGO2 ART4 EEF1B2 SLC5A3 PAK3 DNAJB4 RAB21 PLXNB2 PITPNM2 FN1 NOTCH4 GPR139 PLPPR1 GFPT2 MAST2 DGKH COQ5 SIRT3 TMEM258 TIA1 MCUB SLC14A2 KCNJ5 BSN GRIN2A ATP8B1 SLC22A3 IL12RB1 PDE1A BRINP3 DOCK6 RUNX1 TTC6 PTGER4 SESN1 GKAP1 DGKB FLNA TASOR
